Source: Rummagene, which extracts columns of genes from supplementary tables. Genes are given as human symbols even where the study used another organism, and not in the table's order.

Genes (27): ACADM, ACTR10, CASP6, COPS7A, CPSF2, CTC1, DONSON, EXOSC10, GPBP1, KDM1B, KIF14, KIF20B, LTAP1, MELK, MRFAP1, OSGIN2, POLR3C, PSMG1, RNF185, SAYSD1, TOP2B, TOR1AIP2, UBIAD1, UBQLN1, USP9X, WNK1, ZNF692
Column: 12864_2018_5082_MOESM2_ESM.xlsx-Sheet1-Unnamed_1
Caption: These potential 35 validations are in fact **2**  Excel file with characteristics of the validated events and PCR primers. (XLSX 27 kb)

Paper: PMC6156849
